Paper: PMC10813755
Source: Rummagene, which extracts columns of genes from supplementary tables. Genes are given as human symbols even where the study used another organism, and not in the table's order.

Column: biomolecules-14-00013.nxml-Table_1-Gene
Genes (5): COX7A1, CD86, IFI27, CD80, GAPDH
